Source: Rummagene, which extracts columns of genes from supplementary tables. Genes are given as human symbols even where the study used another organism, and not in the table's order.

Genes (5): TP53, FFAR2, CDKN1A, FFAR3, ACTB
Column: cimb-47-00579.nxml-Table_1-Gene_Name

Paper: PMC12384440
